Paper: PMC3984599
Source: Rummagene, which extracts columns of genes from supplementary tables. Genes are given as human symbols even where the study used another organism, and not in the table's order.

Column: v1.xml-Table_II-Unnamed_0
Genes (5): DKC1 RTEL1 TERT TINF2 WRAP53
